Paper: PMC4941314
Gene lists read by software from the paper's tables and supplementary files (Rummagene). Names were converted to human gene symbols, whatever the organism studied; row order is not kept.

Column: oncotarget-07-16282.nxml--Gene_symbol
Caption: expression of a number of apoptosis-related genes. We selected the most upregulated genes, CITED2, PPP**1**  Microarray analysis shows the five most upregulated genesCITED2PPP1R15AIL8ATF3TRIB3
Genes (5): TRIB3 CITED2 CXCL8 PPP1R15A ATF3
